Paper: PMC8107400
Source: Rummagene, which extracts columns of genes from supplementary tables. Genes are given as human symbols even where the study used another organism, and not in the table's order.

Column: fgene-12-665173.nxml--Gene
Caption: Cox regression. As a result, 34 prognostic-associated candidate RBPs were obtained (P < 0.05) (**Table 1**)  Unicox results of differential RNA-binding proteinsSUPT4H1HNRNPCRPLP2SNRPBEIF3KGEMIN5SNRPEUTP6SF3B3KPNB1GAPDHCNOT1DDX17NFX1MTIF3CPSF2NOL11ESF1CIRBPEXOSC8DDX21INTS2RARS2MRPS31ZC3H6RPF2DROSHANAT10XPO1LSM5PRIM1CPEB2SLIRPDARS2
Genes (34): CIRBP, CNOT1, CPEB2, CPSF2, DARS2, DDX17, DDX21, DROSHA, EIF3K, ESF1, EXOSC8, GAPDH, GEMIN5, HNRNPC, INTS2, KPNB1, LSM5, MRPS31, MTIF3, NAT10, NFX1, NOL11, PRIM1, RARS2, RPF2, RPLP2, SF3B3, SLIRP, SNRPB, SNRPE, SUPT4H1, UTP6, XPO1, ZC3H6
